Paper: PMC9381754 (part 4 of 4)
Gene lists read by software from the paper's tables and supplementary files (Rummagene). Names were converted to human gene symbols, whatever the organism studied; row order is not kept.

Column: Table_2.xlsx-Cell_Type-SGCs-Gene
Caption: Click here for additional data file
Genes (91): ACSL1 ACSL3 ADGRG1 ANKRD37 APP AQP5 ATP1A1 ATP1B1 AVPI1 AZGP1 C5orf46 CALML5 CD164 CD24 CD46 CD59 CHCHD10 CIB1 CLDN4 CSRP1 CST6 CXCL2 CYSTM1 DCD DCXR DDR1 ECI1 EFNA1 ELF3 EPCAM FBXO32 FNBP1L FOXC1 GJB2 GJB6 ITPR2 KRT18 KRT19 KRT23 KRT6B KRT7 KRT8 LAMB3 LMO4 LRATD1 MAFF MGST1 MSMO1 MT2A MUCL1 NANS NDRG2 NET1 NFIB NIPSNAP2 NUCB2 PCBD1 PCMTD1 PDCD4 PDHA1 PDK4 PDLIM4 PIK3R1 PIP PMEPA1 PPP1CB PRDX3 PTPRF RASD1 SAA1 SAT1 SAV1 SCGB1D2 SCGB2A1 SCGB2A2 SCPEP1 SEC11C SEMA3C SFRP1 SLC12A2 SOSTDC1 SOX9 SPINT1 TM4SF1 TOB1 TPD52L1 TSPAN8 TSTD1 XBP1 ZG16B ZKSCAN1

Column: Table_2.xlsx-Cell_Type-TCells-Gene
Caption: Click here for additional data file
Genes (425): ABRACL ACAP1 ACAP2 ACIN1 ACTR2 ADD3 ADGRE5 AKAP13 AKAP9 ALOX5AP ANKRD12 ANP32A ANP32E ANXA6 APBB1IP APOBEC3C APOBEC3G ARF6 ARHGAP15 ARHGAP30 ARHGDIB ARHGEF1 ARID4B ARL4C ARL6IP5 ASPN ATM ATP5F1E ATRX ATXN2L B2M BATF BCL11B BCLAF1 BIN2 BIRC3 BPTF BTG1 C1orf162 C9orf78 CACYBP CALM1 CAP1 CAPN2 CBX3 CCDC107 CCL4 CCL4L2 CCL5 CCND2 CCND3 CCNH CCNK CD2 CD37 CD3D CD3E CD3G CD40LG CD48 CD52 CD53 CD69 CD7 CD74 CD8A CD96 CD99 CDC42EP3 CDC42SE2 CDK11B CDK2AP2 CDKN1B CELF2 CEP350 CGGBP1 CHD2 CHD4 CIB1 CITED2 CKLF CLEC2D CLK1 CLPP CMTM3 CNN2 COL1A1 COL1A2 COL3A1 COL6A1 COMMD6 CORO1A COTL1 CREM CRYBG1 CST7 CTSC CTSS CTSW CWF19L2 CXCR4 CYBA CYTIP DCD DDIT4 DDX24 DDX27 DDX3X DDX6 DGKA DHRS7 DHX36 DIAPH1 DNAJC9 DNMT1 DUSP2 DUSP4 EFHD2 ELF1 ELOVL5 EMB EML4 EMP3 EPC1 ETS1 EVI2B EVL FGFR1OP2 FLNA FNBP1 FNBP4 FTH1 FUBP1 FUS FXYD5 FYB1 FYN G3BP2 GADD45G GATA3 GBP5 GCC2 GIMAP7 GLIPR1 GLRX GMFG GNAI2 GNG2 GPBP1 GPR183 GPR65 GPSM3 GSTK1 GTF3A GYPC GZMA GZMK GZMM H4C3 HCLS1 HCST HERPUD1 HLA-A HLA-B HLA-C HLA-E HLA-F HMGB2 HNRNPUL1 HSP90B1 HSPA8 HTATSF1 ICAM3 ID2 IDS IFITM2 IFNG IK IKZF1 IKZF3 IL2RG IL32 IL7R IQGAP1 IQGAP2 ISG15 ISG20 ISG20L2 ITGB2 ITM2A ITM2C ITSN2 JAK1 JAML JMJD1C JUND KDM5A KIF2A KLRB1 KMT2A KMT2C KMT2E LAPTM5 LBH LCK LCP1 LCP2 LDHB LEPROTL1 LGALS1 LIMD2 LPAR6 LPXN LRRFIP1 LSP1 LTB LUM LY6E MACF1 MAP3K2 MAT2B MBD4 MBNL1 MBP MIER1 MPHOSPH8 MT-ND5 MUCL1 MYADM MYCBP2 MYH9 MYL12A NCOR1 NCOR2 NDFIP1 NHERF1 NIPBL NKG7 NKTR NR3C1 NR4A2 NSD3 OCIAD2 OFD1 OGA OSTF1 PAF1 PAK2 PARP1 PARP8 PBXIP1 PCM1 PCNA PDE4B PFN1 PGK1 PHF20 PHF3 PHLDA1 PIK3IP1 PIK3R1 PIP PLAAT4 PNISR POLR1H POLR2B POSTN PPP1R15B PPP1R18 PPP1R2 PPP2R5C PRDM1 PRDM2 PRP4K PRPF38B PRPF8 PRR13 PRRC2B PRRC2C PSIP1 PSMB9 PTGER4 PTP4A2 PTPN7 PTPRC PTTG1 RAB8B RAC2 RANBP2 RAP1A RBL2 RBM22 RBM25 RBM39 RBMS1 RBPJ RECQL RESF1 REST RGCC RGS1 RGS10 RGS2 RHOG RHOH RNASET2 RNF139 RNF149 RNF168 RNF19A RNF213 RNF44 RNMT ROCK1 RORA RPA3 RPL21 RPL23A RPL28 RPL39 RPLP2 RPS26 RPS27 RPS29 RSF1 RUNX3 S100A4 S100A6 SAMSN1 SARAF SCGB1D2 SCGB2A2 SEPTIN1 SEPTIN6 SEPTIN9 SETD2 SF3B1 SFRP2 SH3BGRL3 SH3KBP1 SHISA5 SIT1 SKAP1 SLA SLC2A3 SLC38A1 SLFN5 SMAP1 SMAP2 SMARCA2 SMARCA5 SMCHD1 SOCS1 SON SP100 SPARC SPCS3 SPOCK2 SPTAN1 SPTY2D1 SRGN SRRM1 SRRM2 SRRT SRSF11 SRSF7 SSR2 STARD7 STK17A STK17B STK4 STMN1 SUN2 SUPT5H SURF4 SVIP SYNE2 SYNRG TAGAP TANK TAPBP TCF25 TENT5C TERF2IP TFRC TGFB1 TGOLN2 THOC2 THUMPD1 TLE5 TLN1 TMPO TMSB10 TMSB4X TMX4 TNF TNFAIP8 TNFRSF18 TOB1 TPM3 TPR TRAF3IP3 TRAM1 TSC22D3 TSPYL2 TTC39C TUT4 TXNIP UBE2S UGP2 USP15 USP16 UTRN VIM VPS13C WIPF1 XCL1 YIPF5 YME1L1 YPEL5 ZBTB1 ZC3HAV1 ZFP36L2 ZNF331 ZYX
